Paper: PMC4811172
Source: Rummagene, which extracts columns of genes from supplementary tables. Genes are given as human symbols even where the study used another organism, and not in the table's order.

Column: peerj-04-1845-s004.xlsx-DEG_bone_marrow_vs_all-ENSEMBL_ID
Caption: (black plot, n = 16). See also Fig. S3 and Tables S4, S5 and **S6**  Supplementary Table S6Table S6. (auxiliary spreadsheet). Top Differentially expressed genes between MSC from bone marrow compared to other sites. Linear mixed model, FDR adjusted P < 0.01. Top Differentially expressed genes between MSC from different sites. Linear mixed model, FDR adjusted P < 0.01  Click here for additional data file
Genes (2211): VAMP8, BCL11A, SUSD1, TBX3, STAT4, CMTM4, FOXF2, PPP2R5D, MZF1, SUGT1, LRP1, FOXO4, FANCF, PKDCC, KRTAP1-3, TSPAN5, COL12A1, XRCC6, CCDC80, ATP6V1E1, PIGZ, PLEKHH3, BRINP1, SACK1H, ATM, MYO5A, RPAP1, NEK7, CCND1, DYNC1I1, HOXB4, ADAM10, MAML1, HOXA2, ADD1, ZNF740, LRRC45, SKP2, ABHD8, INO80C, CASP1, ADA, PLXND1, UPP1, CARD9, PARP12, ODF2, SORBS2, SHROOM3, RAB43, PLAAT3, STAMBPL1, TAPBP, LYPD1, NPC1, SIX4, OPLAH, ZP3, EPAS1, BROX, DIPK1B, SLC33A2, LDLRAD3, RILPL2, MRNIP, BMS1, PCDHGA11, ELK3, SLC26A11, CERT1, KRT19, DIRAS1, KRTAP5-7, AP4B1, MAPK13, MOCS3, PSTPIP2, LZTS1, DLK1, TPD52L1, EYA2, MAFF, ITGB2, EIF2B3, VAMP5, CPNE8, ASPH, TROAP, TJP2, THBS3, DNMT1, ANKRD37, TCIRG1, PTP4A1, SFRP2, SGIP1, TCTN1, RAC1, H2AJ, TSC22D2, PLAT, PLCXD1, DDX4, LMNTD2, SLC18B1, DES, NRAS, STK11, MRPL9, GTF3C2, LY96, GLIPR1, PAOX, CRIP2, HIP1R, SEMA7A, YTHDC1, HTATIP2, TMTC1, ORMDL3, RAB11A, SLC38A10, PSMD4, AGPAT5, CADM1, JDP2, NUFIP2, FGF7, PEA15, PIGQ, PID1, MT1X, MAP1A, SPSB2, RAB23, LTBP4, TAGLN2, MINDY4, NDUFA6, ZC3H11A, SIX1, AKIP1, ACTR10, TMEM97, CBX7, GTF2I, SMARCC2, SLIT3, HYI, LYL1, ZNF516, NHLRC3, LRRC32, SERPINE1, GALC, GAS7, IMPA2, BEX1, HNMT, DECR2, EPHX1, OLFML2A, SSH3, HLA-DMA, MRAP2, ROR2, TRAK2, TNFRSF14, EEF2KMT, MGAT4B, TSHZ1, MIIP, RHOT2, GYG2, KARS1, IRAK4, CTSB, MYO6, PDIA5, CYB5A, ARSA, WLS, HAPLN1, EVL, BRF1, UVSSA, PXK, ECM1, FZD8, MBP, ARLN, CRY2, MIMS2, TDRP, KHDC1, KHDRBS3, CYP27A1, TST, WIPF2, NFIB, MMP1, ZNF672, CA12, COL13A1, PCDHGA4, KLHL5, KLHDC4, GPHN, EPDR1, SHISA2, MAP1LC3B, NINJ2, BMP2, SYNJ2, TIPE1, NXNL1, BRF2, PCDH7, SAMD11, EFNB1, GCC1, CCDC97, KIF13B, CYBA, ZNF281, SATL1, RHBDD1, SLC17A9, SUPT7L, JAG1, TWIST2, KCNJ8, RGS10, WDR18, ZNF525, TMEM205, PSMB4, SUSD5, TPCN1, TNFRSF19, ABCC6, ARFGAP2, ZRSR2, EPM2AIP1, PMPCB, SLC29A1, ZSWIM4, LAMA1, LRRC8A, SPATA18, CCPG1, DSG2, HNRNPA2B1, RAE1, IFT57, TENM4, GRAMD1A, RNF130, SNRPE, COL21A1, CCDC25, MED29, SDC3, VAPB, TOMM70, SESTD1, CPZ, CHST12, CES1, SLC2A8, NRP1, VWA1, RYK, ZNF579, NOTCH2NLA, CAMK2G, RIPOR1, TM7SF2, ID4, IST1, UBE2Q1, XYLT2, CCNYL1, MAP4K4, ADGRG6, PAQR4, POLD4, CFAP263, SNX5, P3H2, UROS, LYST, FSCN3, BLVRB, NTNG2, ARL4A, CREBL2, IP6K2, RSPH10B2, ME1, WDR5, TMEM14B, ZSCAN18, SYNJ2BP-COX16, SERPINB2, MAPRE3, SGK3, RAB33A, ARL6IP6, SLC22A23, PCDHGA9, ATXN1, JUP, COX7A1, CD55, ZNF408, EHBP1, GDI2, MAP4K3, MOSPD1, ALAD, DHX58, DHRS7B, PRDM16, SNCG, ERCC5, KRT34, CRTC1, CBX1, TMSB15A, DYRK1B, ACP2, RUFY3, NXT1, CH25H, MYL11, TMEM187, SLC35F2, TMEM158, CPEB2, RGP1, HERPUD1, HCST, FOXC1, DAAM2, DDR1, LGALSL, NFATC3, NUDT14, MLPH, PALS2, CNBP, DNAJA4, CADPS2, HSPA8, IL17D, HSF1, GNG5, RUNX1, HELZ2, METTL3, NR3C1, TUBA3D, PIK3IP1, MDGA1, DOK4, RGS4, ITGAV, TRIM46, WDR37, GRIK2, CFAP119, BRAT1, PPME1, QPRT, OGFRL1, EMILIN2, SMCO4, ATP6V1D, IL15, FBLN7, GABARAPL1, PPIAL4G, NMB, SLC35E4, AKNA, NSL1, CENPM, ENOX1, LSS, NECAP2, JAM2, RBM4, HLX, LANCL1, KANK1, MEF2A, LEMD2, EHMT1, WFS1, GCAT, PLAC9, FEN1, PCDHGA2, PREP, INSYN1, CDKN1A, FKBP9, MYO10, EMC8, TMEM204, SLC2A10, LACTB, ZNF827, PRKCD, TSC22D3, SNCA, EBPL, NPTN, MOCS1, TBX18, DPT, SPC25, TFPI2, SRSF3, DDX27, TMEM63A, TANGO2, MTRR, NDNF, IDUA, STAT5B, ACAD11, CBX2, COBLL1, RASSF2, DTNA, CPT1C, SLC67A1, FICD, PRDM9, HNRNPA3, ADIRF, DOCK6, ASPHD2, ETFRF1, ARSI, FOXS1, ARID3A, CTSH, CFAP410, SETBP1, ACKR3, FNDC1, ZNF57, SAR1A, ATP2B1, PINK1, CLEC3B, VAT1L, ACHE, GBP2, UBA6, ARHGEF17, OPN3, CSTPP1, ABHD14A-ACY1, NPR3, DET1, SERPINA1, MUTYH, PPP1R14A, GPRASP3, LRRC75B, RNFT2, CTBS, SHB, PSG5, CITED4, DDX11, MAP3K5, SLCO3A1, UBE2J2, DDX23, SPATA2L, TRAPPC8, DCN, CDC73, PRSS12, RHOT1, ABI3BP, TP53I13, DPF3, GSK3A, KANK2, ICE2, FAM20A, HOXA9, GRK5, IRAK3, TEAD1, HPS1, DPF1, PCDHGA5, ASB13, INKA1, NOC4L, NKX3-2, CD70, ATP6V0E1, UIMC1, JHY, SNTA1, NAALADL1, SERGEF, GOLGA8K, ELN, NAT14, PRR5L, ZNF71, TXNRD2, INO80E, AHR, MRC2, RUBCN, TXNL4A, GNB5, TTC39C, GFPT2, CDKN2C, PUS7L, SERPINB1, AACS, APIP, STAT5A, HIC1, H2AX, HES1, FABP5, MXRA7, TEAD3, SPSB3, POU2F2, CNNM2, PRSS3, ITPRIPL2, CFI, SLC16A5, PPT2, FADS1, FADS2, BGN, NT5C2, CAMK2N1, CTAG2, MAPK8IP1, HOXD1, GRN, SMAD6, B3GLCT, MPP1, PIP4K2C, TNFAIP6, SULF2, SNX25, ANXA2R, ANXA4, COPA, USP53, PPP1R9B, PAPSS2, EPHA2, GLIS1, KRT81, OXLD1, ASTN2, RCOR3, MAP1B, PM20D2, EXOC4, PLBD1, ZIC2, STAT1, QRSL1, NXPH4, MICB, SERINC3, MRPS18B, CNOT3, CDK10, RASSF1, ACSS2, AGPAT2, LMF2, CCT5, SLC35D2, SLC25A22, SAMD14, HSD17B14, KRT14, TMEM119, ZBTB38, MKNK1, TMEM39B, METTL9, CAMK1D, MMP2, IRX2, ZBTB45, SCN9A, SLC41A3, SRSF1, CCNG1, TAP1, PEDS1, MID1, HOXA5, CENPS, PROS1, CXXC5, CRYAB, CCN5, NPTX2, AFF2, TEDC2, SELENBP1, DOCK8, MUC1, SPATA13, SSBP4, MAPK8IP3, TASOR2, CYB561, FBLN5, PNPO, DUT, MSRB2, KIFAP3, IFNAR2-IL10RB, EFHD1, CALD1, PPP3CB, HEXD, CTIF, OXR1, TATDN3, TNFRSF11B, HSD17B11, SRPK1, PPDPF, S100A3, MLLT1, ABHD16A, DNASE2, OSBPL10, DENND2B, ZBTB44, TSC1, PCDHGB7, DOCK11, ARCN1, TRPT1, KCNJ2, FCRLB, ACSL5, SORCS2, RGS12, ALDH4A1, OSBPL6, AHDC1, TMEM59L, CHTF18, RCN3, CENPP, TM4SF1, TPGS1, RAB11FIP1, COMMD5, ANXA5, GPR68, SIGMAR1, ANKMY2, CTSZ, HES4, RNPEP, ASB18, MVK, SPRY1, TMEM192, ALG1, NDRG3, ARFRP1, TEAD4, MTHFS, GPR78, AXIN1, FBXL3, CYB5R3, ARHGEF25, RIN2, HIPK3, EPOR, STK38L, ATP2A2, PRR7, CDH13, ST3GAL5, GLRX, ACTR2, PRUNE2, TTYH2, RECQL4, PSEN2, SELENOW, XRCC3, RNF10, GRAMD2B, PRMT5, MOK, PCMTD1, HEPH, GALNT6, ADAP1, C1GALT1, PGF, HAUS2, APCDD1L, FOXO1, MMP11, DCAF4, COL8A2, ECHDC3, GPI, MTMR10, C1orf198, GALNT5, GPNMB, GPX3, PRSS23, YIPF6, PLEKHG3, WDR11, PLXNB1, C1S, HEBP2, TESK1, ABCC4, TTC3, SAMD9, NR2F1, CLEC16A, PTEN, CENPH, HLA-DPA1, RNF207, FDX2, TIMP2, STX1A, LAPTM4B, PARP3, SLC16A4, S100A10, ITGB1, SIGIRR, COL9A3, LMNB1, RGCC, JAK1, PNKD, MIF4GD, SOX4, ERVK3-1, HMOX2, HOXB5, SOCS6, NPAS1, PTPRN, CENPV, NECTIN2, CHSY3, MYLK, SOX11, ZNF317, SPTLC3, GLE1, BCL2L12, LUM, EPHA4, MAPK8, POLE, COL11A1, NDUFB9, LPAR1, CDKN2A, STIP1, PDCD1LG2, TMEM35A, ADGRB2, MEIS3, ZC3H4, ZNF521, SNU13, MASP1, TCEAL3, CEP20, ROBO1, DENND5A, VCAN, PIDD1, IGF2, ATP13A2, PHKG2, ANKRD6, LHPP, LSP1, SSTR1, PLPP7, GRSF1, RAD1, ENO1, FKBPL, SYTL2, CHIC1, VSIR, TOE1, POLB, GDF5, IFI27, IRX5, DENND6B, JADE3, NEGR1, KAT6A, SLC46A3, ZNF395, UBE2D2, GSTM5, PSMG4, TGFB2, SKAP2, PPP1R13B, MYADM, KAZALD1, UBAP1L, PELI2, BUB3, GLB1L, PIK3R1, ANKRD13A, TFG, MOSMO, NAV3, NGF, SALL2, NEDD8-MDP1, IFI44L, TUBGCP3, ICOSLG, SLC39A3, BTBD1, DUSP22, PCDHGC5, ERAL1, THOC1, PCDHGB3, POLL, TNFRSF21, CHST15, PPP1R12C, ITPR2, TIGAR, IFITM1, MYCBP2, CD14, CERS6, TBX15, HNRNPK, DDX17, HNRNPAB, RUNX3, PWWP2B, ATP8B2, HEBP1, ARHGAP29, KCTD12, SLC15A3, MFAP5, RPS26, KCNG1, BOP1, DOP1B, RPS7, EPS8, TRAF3IP3, ITGB5, RABGEF1, PPOX, UBXN6, PCDHGC4, RAET1G, CRYL1, STX4, BZW2, HNRNPA1, FHL1, ASAH1, ANGPT1, PCDHGB4, TMEM51, HDAC11, FHOD3, PLXNA3, MYO1C, RPL36A, GIT1, EPHB2, LDHA, KATNB1, LIMA1, MOB3A, FUCA1, IFT43, EFEMP1, ARHGDIB, RAN, UBAC2, ATP6AP2, HSPA2, PEDS1-UBE2V1, FBXL19, HOXC6, TM4SF19, SOBP, HLA-E, ICAM2, HEG1, PLEKHG4, TBC1D17, NUDCD1, HTRA2, NNMT, NRXN2, GGT5, FADS3, VMP1, SMAD7, NFE2L2, SIPA1, MAP6, PNP, CALR, SLC25A25, DHRS3, ZNF558, LAMA5, GNPTAB, ASAP2, OSCP1, ABCC1, RNASEK, NAGLU, TGIF2-RAB5IF, NCKAP1, RBP1, ZNF507, ESD, ITM2B, PTCD2, ACLY, SNX11, ST6GALNAC5, TSEN34, PRKD1, HSPA12A, VRK3, PTPRG, CEMIP2, IRF1, ZFP3, RYBP, SYBU, ZNF239, BMP2K, AFF1, ZKSCAN1, ACVR1, SELENOM, SNX29, ZNF510, SH3BGRL2, HOXA10, GNG2, DMAC2, CRACR2B, HLA-B, TMEM140, RUFY1, KHNYN, ACAN, PEX11G, ELOC, CCDC14, CAP1, BBS5, GATD1, COL4A5, LFNG, C19orf44, HIRIP3, IDH1, FBLIM1, SLC5A6, FIBP, SYF2, EVA1C, TMEM154, NES, LARGE1, CSRP1, PPP4R1, MITF, TOB1, MRPL48, HSPB1, PLAGL1, GAB2, SERPING1, RAMP1, STK26, TOM1, SPCS3, PIM3, ITPRID2, CRIP1, ECHDC2, PTPN4, DEPP1, CCDC106, TRPM4, RCOR2, NOL3, ZNF354C, COMP, PCDHGA7, DLX2, SETDB2, HCLS1, IL7R, PRDM8, MOSPD3, MGP, CYB5R4, SLC25A37, CRTAP, AGT, NDFIP1, KHDRBS1, PIEZO2, SUMF2, ERFE, HNRNPA1L2, TRAK1, FGF5, WSB1, CLPX, SCD, FBXO5, ACY1, HLA-C, ALDH1A1, DIO2, TTC33, RHOBTB3, BBS1, BCL2L11, NIN, RAC3, SERTAD4, NRN1, ENO3, B3GNT9, C11orf24, RND3, S100A16, CABYR, CD44, LBH, XYLT1, LCLAT1, IL1RAP, ELF1, ADISSP, DAGLB, ABCA2, PHETA1, DNAJB5, ITGBL1, ITFG2, PDXK, PPM1F, UAP1L1, C11orf87, NFATC4, ALPK1, UBALD1, PYCARD, RBP4, DEPTOR, ADCY4, GABARAPL2, ATXN7, TBC1D2, PRRT1, ABTB1, ARFGAP3, SPINT2, ARL2BP, CHMP2A, VPS9D1, PBXIP1, SFRP1, CFD, HCN2, SERINC2, USF1, TMEM143, CCT4, AGTPBP1, TSPAN10, SMIM14, OTULIN, KCNK6, SLC2A5, ACCS, AP5Z1, HSCB, SLC9D1, BORCS5, COL7A1, TRMU, GBGT1, SEMA4F, IGFBP1, PFN2, DSE, GRWD1, CEP250, CLDN23, KCTD10, TXNDC15, PRDX6, PSG1, SCARB1, YWHAE, MARCHF2, PCDHGA3, MZT2B, LYPD6B, DACT3, CCNDBP1, TREX1, GALNT16, NCAPH2, NHLRC2, C6orf47, PRDM1, SCUBE3, PCDHGB1, MICA, RPUSD1, ZMAT3, ADCK2, PCDHGA12, TACC2, ZCCHC24, ADCY7, LTC4S, RGS20, PNPLA2, PTTG1, RAI1, GAS1, SSBP3, APAF1, EIF3G, MRPS12, APOC1, PHACTR2, OLFM2, CTSA, WNT9A, AKR1C3, HAGH, TLK1, ENTPD5, TES, ADAM9, DBT, AP5S1, SDSL, REXO1, CACHD1, LGALS8, APEX1, CDT1, RPL28, TFEB, SLC25A1, COPS6, ALPP, STON1, ACP6, CDKN1C, RACK1, KMT2D, SNAP25, MAN1C1, AASS, KIAA1549L, IQSEC2, SPON2, TGFBRAP1, RBM14-RBM4, NBPF3, RPS15, SH2D4A, KCNJ15, RGL1, DLC1, NAAA, LAT, CCDC28A, HOXB3, FSD1, MCPH1, BNC2, ARHGAP33, DDX56, PHF12, SHFL, AS3MT, CASK, IMPDH1, ANO10, CSTF1, TOX2, KRT16, C1D, MON1A, SMYD5, TTLL4, PPP1R16A, EPN2, CEP85, DENND10, COL6A3, PCDHGA8, H1-2, SRC, CREBBP, SLC35A3, PTX3, PA2G4, DGKD, PTGES, NHERF2, RANBP3, ACVR1B, PCOLCE2, PELI3, GAA, THEM4, MRPL35, PKNOX2, TSPAN18, SCARA3, MYO1D, EIF4ENIF1, RASSF7, MEGF10, AGBL5, ALDH3B1, IP6K1, COL6A1, PLCD1, FAP, AK3, SOCS1, PHYHD1, CHPF, TSC22D1, CTBP1, HNRNPL, OSMR, RGS5, LRPAP1, MR1, WHR1, PAMR1, SF3A3, SVEP1, CAVIN2, LANCL2, ZNF444, TUB, NADK2, RSPH3, THEM6, DLD, F2RL1, PLXNA1, HOXB6, MAD1L1, ECD, AFF3, ACP4, TENT5B, ZNF300, PCDHGA6, CCNF, PPFIBP1, RHPN2, HGF, PSMD1, CTSF, UGCG, CHCHD2, BTN3A3, NR1H3, CEP89, ANTXR1, SPOCK1, SIX2, ANGPTL2, LHFPL2, RPL34, RTL8C, DENND2A, CDC37L1, TK2, DDHD1, RBM8A, COCH, ARF4, PSG4, FSTL1, SLC4A5, PHLDA2, ABHD10, CRIM1, MFRP, APH1B, FIBCD1, GAS6, YIPF2, ARHGAP44, ZGPAT, RNASET2, NEK8, TNKS, C8orf82, NLE1, BCHE, CARD16, SLC48A1, OSTM1, PHF20, PRR16, PDGFD, NFKBIZ, CDRT4, PDLIM1, LRP10, IFI30, RPL14, ENPP2, PHF6, G3BP1, DR1, STX18, UCP2, JRK, IDS, MPZL1, LGALS3BP, H2BC21, VEPH1, SELENOP, GOPC, TMOD3, LRCH4, PLPP1, NT5DC1, PSG3, HOXC4, WNT5A, CLCN6, CCDC149, SFMBT1, YARS1, CNOT12, SEMA5A, HSPBP1, TPST1, PDGFB, LAS1L, LARS1, ITPR3, MAP4K2, PIK3CD, CAPN5, ENTPD1, RBFOX2, A2M, CFAP300, NQO1, SNRPA, SLC27A1, ACSL1, CD58, REPIN1, ZNRF3, TAB2, RCE1, ACD, TOMM6, EIF5, SOX13, SLC12A9, PSMG1, TNFRSF1B, COMMD2, MRPL1, IER5, COL18A1, HAPLN4, ZNF74, HMGA2, MALT1, ABCD1, CDKN2D, SNAI2, SATB2, TMEM175, ZNF185, SPRYD3, IFFO1, NOTCH1, PODXL, SECISBP2L, ZFP36L1, EBF3, ARHGAP24, EPB41L1, PTPRE, PLXDC2, CIC, LOXL3, ZW10, CMTM8, SCN1B, IFI27L2, MARCHF7, SIDT2, DBNDD2, STT3B, SPAG9, EIF2S3, PMEPA1, RUSC2, PPP1R13L, UBA2, TRAF7, MKX, PEG10, ARSD, TRAPPC3, LRRK1, ITPK1, CASTOR1, MRPL17, ZBTB26, ATP6V1F, PUM2, CYB5R1, PENK, HOXC8, MVD, FGFRL1, FST, UHRF2, TENT5C, MED28, TRIM6, SPIRE2, TPCN2, ABCB9, HAPLN3, MSRA, EYA1, SERPINB8, CDH1, UNC5B, CMBL, ACTA1, RANGAP1, CD74, FAM8A1, TOMM5, TRADD, ACTG2, FAM219B, PDE3A, LRMDA, TMEM69, CAV1, CUL4A, ZFHX4, CORO6, PBX1, TNNT1, ADAMTS5, DUSP3, INA, AGPAT3, ANKMY1, TUBB2B, ANKRD35, HVCN1, HSPB2, DAPK1, HSPA5, FAM171B, CYB561D1, PJA1, CLN5, FOXD1, IL11RA, TAOK3, HENMT1, TNFSF4, PLOD2, PCDHGA10, KIAA1217, CHN1, FRY, EBF1, LYN, CSDC2, DHX32, CMKLR2, FAM110B, SNX8, AZI2, NAA50, TMEM191C, PPFIA1, MTMR14, TYRO3, FBN1, TIMP3, MGAT5, SHC3, ERMP1, DBNDD1, RASD1, NHERF1, UBE2L3, WSB2, DOCK5, ANKDD1A, FPGS, CCDC73, COL4A2, CERCAM, IRF7, TNFSF9, ZDHHC14, ARHGAP35, AP1B1, LGR4, PTGER1, LTB, SDC2, TP53I11, RTL10, HLCS, SLC52A2, ATF7IP2, PITX2, POLM, FMO3, PITPNA, AXL, SF3B1, SCG5, TFAP2A, FAM167A, INSIG1, TNFAIP2, YAP1, UBXN4, NT5E, RCOR1, LYPLA2, PACS1, ERCC6, HSPB7, TBX2, RAD23B, PDE7B, DNAJA2, TRIM22, MTCL2, HLA-A, TMSB10, MMP3, CHCHD10, ACAP3, ENPP1, SCRG1, RNF24, F3, TRA2A, NLGN4X, DCTPP1, ATP5MJ, ZNF646, MTMR3, CAPZA2, ELOA, HACD2, IRX3, PCDHGC3, MSL3, LTBP2, PACSIN3, C1RL, ITGA6, NAP1L1, EXOSC2, MAB21L2, SYNM, ERRFI1, TCTN3, KLF13, STMN3, NOP2, EPHA3, PDLIM5, TLR4, TNFRSF1A, CDV3, STK3, GDPD5, PLCE1, IRF2BP2, GJC2, TAX1BP3, CHPT1, TSHZ2, RIMKLB, TNIK, PDCD6, BAG3, GLO1, DUSP8, A4GALT, EYA4, PSMB9, SAMD9L, FTH1, CAPS, GMDS, NUP153, ALDH1B1, TXNDC12, SEMA3F, ATOSB, SNRPB, GNB1L, TPP1, ACTC1, CCDC152, SMO, AGAP3, SLC10A3, CTC1, FZR1, DCBLD1, POLN, CENPS-CORT, RAB11FIP3, DLX1, OSBPL5, TONSL, PELP1, MMP19, PLEKHH2, MVP, MEOX2, HOXB7, DIXDC1, RBL2, SEMA3B, CPED1, UBE2K, UBAP1, TNFSF12, HDAC10, INF2, TRPV2, IPO5, TLN2, SLC8B1, CRADD, ETS2, LPCAT2, MRPL52, CCT3, ENOX2, GCHFR, DMKN, PTGDS, CLMP, KLHL35, NID2, FKBP8, SERTAD2, TRAPPC6B, ARHGEF6, FN1, ADRA2C, OAS2, ID3, OLFML2B, HYAL2, CHST3, APLP1, PFDN6, LAMB2, CRISPLD2, PAPOLA, ACTG1, CTNS, WWTR1, S1PR3, BMP1, ZBTB20, CSDE1, ITGA1, CTSK, DPM3, PI4KA, DAZAP2, TEPSIN, NID1, PANX2, TMEM128, L3MBTL4, PEX14, PLCG1, TSFM, PROSER2, WDTC1, NINJ1, PURA, GJA1, EIF2A, APBA3, SLC49A3, ST6GALNAC2, PYGB, CST6, WWC1, EMX2, KREMEN2, HOXA3, TYW3, LAMA4, HPF1, KRT7, PLEKHB2, BBIP1, ODC1, LDOC1, CCN6, EDIL3, COX5A, RAB15, MME, HNRNPC, WIPI1, CCDC136, ADAMTS7, PLBD2, NOTCH3, EVA1B, TRIM47, PAF1, MGST1, LBX2, HMOX1, PNRC1, CCDC107, GNS, MGLL, CRMP1, PLEKHG5, NUDT4B, PIN4, PITX1, BID, GSE1, PEX2, AKT2, HLA-F, EBF2, DRAM1, ACOX2, TOMM40, SYCP2L, VAMP3, CDC42SE1, SET, CDKN2B, ANKRD23, RSPO3, ALDOC, STRN3, SLC25A30, SAYSD1, ADHFE1, CDA, SPSB1, GLA, PODN, H2AZ1, OXTR, RERE, MCOLN1, MPP4, AKAP13, RBFA, STK17B, WDR26, PTCHD4, GPR176, ARMC6, CEBPD, CTU2, SPR, TSLIG2, NLGN1, FOXC2, SCAMP1, HMG20B, SLC2A6, WFDC1, CDK16, ORAI3, IGFBP7, NCKIPSD, ZNF385A, PRDM5, TP53INP2, TNFRSF6B, HSD17B1, DDHD2, TBC1D10B, ADCY1, NUDT19, TOR4A, OLFML3, ERCC6L, PPFIBP2, CD46, CACNA1H, PTBP1, SLC31A1, FKBP10, CPXM2, COPZ2, P2RX4, CPSF6, ZCCHC3, FRAT2, DNMT3A, GHDC, HSBP1L1, FILIP1L, CDCA7, KRTCAP2, UGDH, SAT1, GM2A, PCSK1N, LENG1, FBXO32, RPL17-C18orf32, SCRIB, APLP2, DDX50, METRNL, OPA3, SF1, SNAI1, RPL23A, ZNF688, MSX1, SNTB1, NFAT5, MAP2K6, TTC13, FBXW4, SUN1, F8, DDRGK1, EFS, SYNGR1, PODNL1, CPEB1, CPS1, LPIN1, APOD, PARD6G, WIPF1, NPHP3, ZNRF2, GPR137B, PSMB7, SLC31A2, ECM2, TTC7A, GPR162, HLA-DRB1, MT3, CREG1, GFRA1, AOPEP, LDAF1, YJU2B, FARP1, NPB, CDK14, TBCK, RFX2, KRT17, RARRES2, SHROOM1, PCSK1, CASP4, PPARA, NOTCH2, SH3BP1, PCDHGB2, SOX3, SREBF1, PDE4A, ME3, TBXAS1, SEPSECS, MIPEP, GPER1, FMOD, CABLES1, CYP51A1, HOXC9, SUN2, GTF2A1, GLI3, TSSC4, TFIP11, IGF2BP3, HOXB2, C1QTNF5, ABLIM3, DLX5, ZHX3, HOXC10, ADCY9, NLRX1, HIVEP3, AK4, TOP6BL, GRAMD1B, HOMER2, ZIC1, IL10RB, PANX1, DTX3, KIRREL1, CBLB, ALPL, UBL4A, GPATCH1, ASAP1, CD68, CNTN3, LRFN4, ZNF423, UBE2D4, HOXD4, MAP4, ICA1L, SLC25A19, SERPINI1, CARD10, PIGU, DTD2, CXCL16, LRRC20, ITGA10, TMSB15B, VDAC3, IRS1, KRTAP1-5, PATJ, PTGS2, LIME1, ZFHX3, STOML1, CLK3, WIPF3, GNG12, NDRG4, ERMAP, SMS, UVRAG, PTGES3, ADGRA2, LEPR, FBXL5, B3GALT6, LPXN, PRKCZ, CDR2, ST20-MTHFS, HAS3, HOXD8, NDN, CACNB1, ACTN1, ROBO3, FHIP2A, HPS4, SOD3, FZD1, CTPS2, PARP10, MACROD1, MAP2K7, SEZ6L2, DYSF, RAX2, SGCD, HPCAL1, EDNRA, SLC20A2, PSPH, UBALD2, DPP7, APBB1IP, CDIP1, SCYL3, PPP1R21, TIGD2, DCLK1, TMEM127, SERPINF1, SC5D, CNOT1, NACA, SLC2A12, CPSF2, THOP1, TOR2A, HSD11B1, CRELD1, ADAMTS2, MANBA, ETHE1, PHLDB2, MAP3K11, GALE, ALCAM, SNAPC4, COL5A3, LRATD1, CFH, CYSTM1, TXNIP, KRTAP1-1, APOLD1, ZC3H11D, MTMR2, DMPK, ERC1, FCSK, PMP22, HIF1A, CCDC74A, RNPEPL1, LOXL1, RASIP1, DRC4, FZD4, SNAPC1, FOXF1, CTSC, SQSTM1, EN1, STXBP5, CSPG4, MFSD6, HTRA1, NFE2L3, POLR2B, NUCLEOLIN, C1QTNF1, PRR14L, C8orf58, EEF2, POMZP3, RAB30, LRIG3, RAB31, GALNT11, LITAF, BBX, KDM3A, BCAP31, FKBP15, HAS1, EXT2, VCAM1, ISLR, GPC4, SLC12A2, CTHRC1, HLA-G, RALGDS, ATP6V0A1, NFIX, C19orf33, PLA2R1, TBC1D14, MUL1, NUDT11, ZNF653, PGRMC1, WDR20, AFMID, GNB4, NFKBIE, SMAD5, BAIAP2L2, GOLGB1, CCZ1B, CTSD, CDH11, LRRC24, ANXA11, LHFPL6, RBMS3, PHLDA1, NAPRT, CLIC3, ALDH3A2, KCNE4, DENND2C, CYB5R2, CRB3, PLXNA2, PGK1, CAMK2N2, SRGN, PATZ1, TSPAN14, MESP1, WDFY1, NTF3, PBX3, ISLR2, INS-IGF2, PICK1, CMSS1, RHBDF2, EME2, LRBA, ENPP4, CDIN1, LZTS3, LPP, KMT5B, ASS1, PTGS1, LAMB1, RHBDD2, TGM2, DDX10, ADAMTSL4, ARF5, SRL, IL13RA1, WHAMM, LIMS2, PSMD9, PLEKHO2, FCGR2A, HACD3

Column: peerj-04-1845-s004.xlsx-DEG_8_tissues-ENSEMBL_ID
Genes (283): UBALD2, DLX5, STAC, COL9A3, NR4A2, MAP4K4, TENT5B, ERMP1, CACNB1, HSD17B14, VCAM1, MYCBP2, CBLB, DYNC1I1, PEG10, DLK1, FOXC1, MOB1A, KHDRBS3, COCH, ARHGAP44, ACTC1, HSPB7, ACVR2A, PRDM5, ACTA1, MAPRE3, CD44, PDE3A, NKX3-2, STAMBPL1, ARL4A, ARHGEF6, INS-IGF2, APLP1, KRT16, PRKD1, CRIP1, HAPLN3, SLC25A22, HEG1, S100A16, TMEM205, MRAP2, PDGFB, KREMEN2, TNFAIP6, TNFRSF6B, HOXC8, EPHA3, WASF3, SEMA5A, MEGF10, KRT81, VAT1L, CTSB, HLA-G, PRDM16, PHETA1, PRSS3, CDC37L1, PTTG1, MGLL, HAS3, NT5E, PTX3, HOXA10, UBE2L3, SLIT3, NR3C1, CHIC1, CLEC3B, PLEKHB2, HOXA5, HOXA9, IL11RA, CRIP2, THEM4, ST6GALNAC5, MOSPD1, HOXC9, COL5A3, TBX15, CDC42SE1, PIEZO2, LDLRAD3, IGF2, SOBP, ZNRF3, HLA-C, MICA, HVCN1, HOXC4, KRT34, GPI, TNFSF4, NPR3, FNDC1, EBF2, NR2F1, SNTB1, LYPD6B, PPM1F, PLAC9, PANX1, MAP1A, SCN9A, F3, FN1, FAM171B, COL21A1, ANTXR2, TSPAN5, SFRP2, HSBP1L1, SEMA3C, ETHE1, KLF4, FOXF1, SNTA1, EYA4, CAMK2N1, ZFHX4, CAVIN2, TSPAN14, ELN, CAV1, GLIS1, FAM20A, GSK3A, TOR4A, PARP12, RAD23B, HSPA12A, SIPA1, DMKN, EFEMP1, OLFM2, APCDD1L, AFF2, HMOX1, EBF3, HAS1, HIPK3, CAPN5, C1GALT1, RAC1, TM4SF19, CDKN1C, SIX2, MEOX2, C1D, TSPAN18, PENK, PLXNA1, HNRNPA1L2, ID4, HOXA3, DCLK1, NFE2L3, MMP3, ERFE, BBS5, MYL11, TUBA3D, DOCK8, HYI, AK4, TENT5C, INF2, MMP1, KAZALD1, COMP, RTL10, HOMER2, MBP, SORCS2, CERCAM, RBP4, PHLDA2, ITPRID2, CD70, EVA1B, ENPP2, TWIST2, ECM2, LRRC32, DNAAF11, ZBTB38, CCDC80, KCNJ15, BTBD3, SLC25A30, GNB1L, ZNF135, COL4A5, MAPK8, EPN2, SPAG9, UNC5B, GGT5, SERPINI1, TMEM119, SHC3, HMOX2, HLA-B, TMEM51, ARHGDIB, HOXC10, COL13A1, PCSK1, NEK7, EYA2, SSTR1, RASD1, FANCF, LPCAT2, PLAT, HOXD1, ZNF516, FBN1, NDNF, ZFHX3, SNCG, TNNT1, OXTR, LRCH4, SPTLC3, RGS10, SRL, LAMA5, NRXN2, TNKS, OLFML2B, ADAMTS2, TNFRSF1A, CA12, DAAM2, RIMKLB, SORBS2, EYA1, LRRC24, FZD1, KCNE4, ACKR3, PEDS1, PRDX6, GMDS, AXIN1, RASSF1, ALDH1A1, CRYAB, CLPX, ANXA11, ALPL, IL6, TBX18, HOXC6, ACAN, KLHL13, ZNF423, NPTX2, SPSB1, FCRLB, VCAN, DNMT3A, STT3B, TSC22D3, HOXD8, TNFSF9, LYSMD2, MID1, CCDC73, AGT, MGARP, CARD16, PEDS1-UBE2V1, POLN, MZT2B, CDH11, CTC1, CFAP410, TFIP11
